Gene lists read by software from the paper's tables and supplementary files (Rummagene). Names were converted to human gene symbols, whatever the organism studied; row order is not kept.

Genes (31): ADH6 ANO3 BICD1 CD86 CD8A DNAJC6 DOCK3 FAM168A GBE1 GDAP1L1 KHDRBS2 KIF20B LIMS1 MGAT5B MRPS35 MUC5B NAA20 NCAM2 NEK11 NEXMIF NRG3 NUP42 PARP11 PRSS3 RANBP2 SLC66A2 SMARCD3 TNFSF13B TOPAZ1 TRHDE ZNF302
Column: DataSheet3.xlsx-S5_Table-Gene_name
Caption: Click here for additional data file

Genes (170): ABI3 ACAT1 ACKR1 ACO2 ALS2 ANKRD11 ANKRD2 AP1G1 AP2B1 ARHGAP21 ARHGDIA ARIH2 ARL2BP ARL8A ARPC1A ASB10 BICD1 BLTP3A C11orf87 C2 C4A CAPRIN1 CBFA2T3 CCDC137 CCSER1 CD86 CD8A CDC50A CDH2 CEP250 CHD6 CHP1 COMP COPG1 CRELD2 CRTAC1 CYB5B DLG3 EBNA1BP2 ECHDC3 ENO1 EPB41L1 EPS15L1 EVX1 FBXO41 FGF14 FOXP4 FTSJ3 GALNS GATA3 GBE1 GDAP1L1 GGNBP2 GMDS GNAI1 GNAT1 GPC6 HERPUD1 HIBCH HIF1AN HNRNPA2B1 HOXA1 HOXA11 HOXA13 HOXA2 HOXA4 HOXD10 HOXD3 HOXD8 IGSF21 IL22RA1 INHA ITGBL1 ITPK1 KCNMA1 KIF20B KIF23 KIF3C LRRC45 MAP6 MASP2 MEI1 MKNK2 MLLT11 MLLT6 MORN4 MPP1 MYT1 NAA38 NARF NDUFAF1 NDUFB8 NDUFS8 NELFE NF2 NR2E1 NR4A3 NRG3 NUP42 OBSL1 PACSIN1 PAX7 PDCD2L PEAR1 PFKFB3 PGM2L1 PHLDB1 PHLPP2 PIP5K1C PIPOX PLEKHA2 PLEKHB1 PLEKHG5 PNKD PPTC7 PSMC5 PSMD4 PTGS1 PTPRM R3HDM4 RAI1 RLF RPRD2 RPS6KB1 SASH3 SBNO1 SCARA5 SCMH1 SELENOO SEMA3F SETD2 SF3A1 SGCZ SGK3 SH3RF2 SIMC1 SLC12A5 SLC1A6 SLC35F2 SMARCD2 SMYD3 SNTG2 SNU13 SOX18 SOX2 STK25 STX12 TARS2 TBX3 TBX5 TDRD5 THOC5 TIPE1 TNK2 TNPO3 TNRC18 TTC27 TUBD1 UBE2L3 UNC5B UNK XPNPEP2 XRCC6 YWHAG ZC3H3 ZNF142 ZNF302 ZNF503 ZNF609 ZNF687
Column: DataSheet3.xlsx-S6_Table-gene_name
Caption: Click here for additional data file

Genes (67): ACTR10 ADCY9 AHCY ALKBH1 ANKIB1 ASF1A ATP2B4 ATR BEND2 BID CAPZB CDK8 CLCN7 CNNM2 CPEB3 CRADD CSMD1 CTCF DENND5A DOCK3 EDN3 EPC1 EXOC1 FAP GFPT1 GPC6 GRM8 GSK3B HADHA HOXA2 HOXA3 IARS1 ITCH KIF20A LARGE2 LGMN MCM9 MGRN1 N4BP2 NAALADL2 NOP58 NTRK3 PCIF1 PKN3 POLR3H POLRMT PPIL2 PRELID3B PRKN PSME4 RAB14 RNF123 SCAI SERPINA12 SERPINF2 SNTG2 SOCS2 STRBP TMEM116 TMEM248 TSNARE1 TUBB1 UBN2 ULK1 UPF2 XRN1 ZNF207
Column: DataSheet3.xlsx-S8_Table-gene_name
Caption: Click here for additional data file

Genes (21): ANKRD11 AP2B1 BICD1 BLTP3A CAPRIN1 CBFA2T3 CHP1 EPS15L1 FBXO41 FOXP4 GBE1 HERPUD1 KIF3C MLLT6 PGM2L1 RPRD2 SEMA3F SLC12A5 STX12 UNK ZNF687
Column: DataSheet3.xlsx-S9_Table-Gene_Symbol
Caption: Click here for additional data file

Paper: PMC8980806
